Paper: PMC7791124
Source: Rummagene, which extracts columns of genes from supplementary tables. Genes are given as human symbols even where the study used another organism, and not in the table's order.

Column: 41419_2020_Article_3296.nxml--Gene
Caption: that ATF4 was the most core transcription factor with the highest total score (Table **2**)  The core degree of each input gene in the PPI networkATF4HIF1ANFYBRBL2SRC
Genes (5): ATF4 HIF1A NFYB RBL2 SRC
